Paper: PMC13676085
Gene lists read by software from the paper's tables and supplementary files (Rummagene). Names were converted to human gene symbols, whatever the organism studied; row order is not kept.

Column: mmc1.docx-1-Gene
Genes (6): EGFR GAPDH LGR4 LGR5 LGR6 RSPO1
